Source: Rummagene, which extracts columns of genes from supplementary tables. Genes are given as human symbols even where the study used another organism, and not in the table's order.

Genes (10): AHSP, ALAS2, CA1, HBD, HBM, ITGA2B, SELENBP1, SERPINE1, SLC4A1, SNCA
Column: 41598_2022_Article_14307.nxml--Gene_symbol
Caption: DEGs, we used the iRegulon plugin to predict the TFs of DEGs. There were **4**  Summary of the function of 6 TFsTEAD4TGIF2LYGATA5GATA1GATA2FOS

Genes (6): FOS, GATA1, GATA2, GATA5, TEAD4, TGIF2LY
Column: 41598_2022_Article_14307.nxml--Transcription_factor
Caption: DEGs, we used the iRegulon plugin to predict the TFs of DEGs. There were **4**  Summary of the function of 6 TFsTEAD4TGIF2LYGATA5GATA1GATA2FOS

Paper: PMC9203517
